Source: Rummagene, which extracts columns of genes from supplementary tables. Genes are given as human symbols even where the study used another organism, and not in the table's order.

Genes (5): AR, KRAS, NRAS, PPP1R12C, PTPN11
Column: 41467_2025_68076_MOESM1_ESM.pdf-7-Gene_region

Genes (12): AKT1, APC, ARID1A, BAP1, MPL, MTOR, PIK3R1, POLE, PTEN, RB1, SMAD3, TERT
Column: 41467_2025_68076_MOESM1_ESM.pdf-13-11_SMAD2

Genes (9): AMER1, APC, AXIN2, BAP1, MTOR, PIK3R1, POLE, RB1, TERT
Column: 41467_2025_68076_MOESM1_ESM.pdf-13-SM

Paper: PMC12873207
